Paper: PMC10150242 (part 1 of 6)
Source: Rummagene, which extracts columns of genes from supplementary tables. Genes are given as human symbols even where the study used another organism, and not in the table's order.

Column: mcr-22-0635_supplementary_table_s3_suppst3.xlsx-X1A_raw_data-Gene_names
Caption: Proteomics MeT5A isogenics and MPM cell lines  Click here for additional data file
Genes (2066): CLIP1 AP3B1 TWF1 NIBAN2 RPS8 TUBB UBAP2 CARD14 ARFGAP3 FNDC3B KIF2A PARP14 SNRPD3 RAB8B EPS8L2 DRC10 PYGB VPS29 CEBPZ UBA6 ARF6 RELCH GTF2F2 SYMPK KRT1 RANGAP1 LIG1 SOD1 NSUN2 RPL14 PPP1R7 VAV2 CTNNA2 EIF2B5 PKM EXOSC2 SUB1 NXF1 RPS6KA3 NARS1 DNAJB11 ATP5MG NUTF2 AIMP1 MAP2K1 ARPC1B DYNC1LI2 CYB5R3 PA2G4 TMOD3 RPL34 PFKM ITGB1 C11orf98 MBOAT7 HSPD1 DPYSL3 CANX ILF3 FAM50A SLC25A5 IMPA1 MRPS18A CMC1 CYCS KCTD12 LASP1 SDHB COL6A1 PRDX4 GPS1 LMAN1 SMC4 PGM1 NOLC1 FTL TMPO CYRIB PYCR3 FKBP4 HTRA1 HSPH1 CUL2 TXNDC12 DYNC1LI1 ACOT13 NUDCD1 PYCR2 PCNA FHL2 NAA10 FAU MT-ATP6 ATP5PO RPLP2 ABCE1 ITCH MRPL12 TIMM8A SLC25A10 SEC22B SSR4 BTF3 SRSF1 MAT2B BZW2 RAB21 GMPS KHDRBS1 PFAS DMD TPT1 SH3BGRL3 SH2D4A FKBP5 IRS1 POLR2E DYNLL1 HAT1 ZC3H4 NTMT1 ZYX PFKL ISG15 COPA CHD4 SPCS3 MKKS CAPN2 PLGRKT EIF3K MRPS11 RPA1 TSFM MT-ATP8 HADHB UQCRB DUSP23 MAT2A UBR4 MCM3 PNPO HADHA GNAI2 SYNGR1 AP1B1 HK1 KIAA2013 TUBGCP2 PAFAH1B2 CRYZ NHP2 CUL5 PDF PSPC1 MAP7D1 CAPZB MYL6 AKR7A2 SUN2 PSMC3 SCRN1 NCAPG MAD1L1 POLRMT PUS7 LAMP1 TMEM33 CCAR2 CYB5B RPL12 ADNP G3BP2 TRA2B NIPSNAP2 TXNDC5 LUC7L3 ASNS GET3 KIF5B XPO7 COPG1 PSMB1 NDRG3 NOL7 PRMT5 PSMD2 TSPAN10 KPNB1 RPS3A HNRNPC RPL7 ZC3H11A AFG2A IPO5 SMARCC2 ACADM MCM4 METTL1 RPS18 ZFR MYH10 CTSD HIBCH USP14 U2SURP GSDMD MED23 EIF6 APEH KATNB1 HNRNPA0 PHB1 PUF60 SNRNP200 CFL2 PLS3 TIMM10 RANBP3 DRG2 DPYSL5 MRPL41 CAPNS1 GUK1 DAP3 WDR1 HIP1R ACTN1 CLTCL1 IGF2R RBM15 PTGR1 SARNP APRT MIMS1 P3H1 PSMD11 GCN1 EMC1 SYNGR2 NME2 PSMB4 SSRP1 LONP1 RPL37 COPB1 CDO1 XAB2 CSRP2 UQCC3 NUP153 AP2A1 MYG1 ITGA5 CD109 SRP72 RAP2B RPS25 CBFB NASP TPI1 RPA2 EIF5B NUP160 RBM14 SLC25A3 GTF2I WDR5 OPA1 HYOU1 RANBP9 USP9X PAICS PLAA SCO1 PTPN23 SMARCAD1 PSAT1 MRPL16 MRPL45 TOR1AIP1 UTP11 IDH1 PABPN1 H1-10 BUD31 NOL6 RTN3 SEC61B AP1G1 SEC61G CISD2 PIGT NUP37 H1-4 KPNA2 MPST YWHAZ KRT7 H2AC21 HDDC3 PEDS1 PBK ADI1 PDCD6IP CTSA CHORDC1 SRRM1 RBM8A TFRC ITGB4 PDIA6 RHOA RPL38 CLIC1 WAPL GGCT HP1BP3 CLTB FASN AIP TGM2 HMGB1 AHSA1 PARK7 NACA HMGA1 GRPEL1 CPSF1 PNN TMEM43 CIRBP AHCTF1 RFC3 ZC3H14 CCT2 MRPL40 SBDS RPL11 KTN1 RBX1 URB2 PEF1 TPM1 DNAJC19 EEF1G ACIN1 CUL1 SNAP29 EEF1B2 ATIC DDX39A GSTO1 CLUH ESYT2 IPO9 ECHS1 TANC1 KIF4A VDAC2 ATG9A MARCKS SNRPB2 ALDOC EFHD2 CSPG4 TUBB6 LRSAM1 CHMP2A FLNB FBLL1 RPL3 PDCD11 ERI1 HNRNPUL1 BANF1 LMNA SSU72 ACAT1 APOO MT-CO2 TMX1 POLD1 NR2C2AP TBC1D9B ASPSCR1 ITGA3 EXOSC4 HMGB3 DPM3 OSTF1 BAZ1B NAP1L1 ARAP1 OCRL SERPINB6 FLOT1 SF1 RPL29 LSM1 HUWE1 RAB8A DNM2 RALY MTA2 SLTM DNPEP SERPINH1 DHRS2 TUBB3 IDH3A INPPL1 TXN RBIS REXO2 ALDOA SPCS2 HSPBP1 LSM12 CPSF2 PPIB PSMD3 DVL2 AK3 SAP18 IDH2 EDF1 DENR RAB6B NOP2 TARDBP ATP2A2 FLG2 LSM8 COX6C BSG LYRM7 DCTD CTSZ THRAP3 ANLN SNX12 RBM12 MON2 CUL3 SF3B2 DARS1 PTBP1 BCAT2 FANCA GALE RDX COX4I1 MDN1 F11R CLTC SUCLG2 UBE2K PODXL HCFC1 MYH14 TTC1 PRPF19 ADAM9 RUVBL2 NUP93 HAUS2 MIF LARS1 EXOC6B HSP90AA1 KRT8 METAP1 BCAM NDUFV2 ACOT7 COMMD9 SMC1A EPB41L2 SF3B3 TMSB10 SPTAN1 CENPF TPM4 DDX6 OSTC DDAH1 HADH RAB35 INF2 GFM1 TNPO1 CNN3 MMGT1 PNMA2 TMTC3 KIF11 CIAO1 XRCC6 PRDX3 DTYMK GSTP1 TCERG1 PRKCSH CIAO2A HK2 UBXN1 FBXO2 CBS TIMM13 PDCD2L TPP2 PDLIM4 GSS FTSJ3 COX20 SNRPF AK1 BPNT1 DPYSL2 MRTO4 SMAD4 TMED10 DNAJC9 GLOD4 CBX5 EPRS1 PEA15 HSPE1 PABPC4 STRAP RPL35A QRICH1 PDIA4 SEC24B EIF3F USP7 PDCD6 FDPS PDS5B ITGB6 SNRPE S100A2 DYNC1I2 NSF PVR PDPR COL1A1 VCL RPL6 IDE SERPINA7 RAB1A TPM3 PTGES3 CCT6A CCT4 CARHSP1 TIMM44 HNRNPF DSTN LGALS3 SCP2 SNRPD2 MCM6 FTH1 ATP5F1B PTGES LAS1L ARFRP1 RPS29 RPL28 UFM1 RACK1 TRIM4 HDLBP SMCHD1 UFD1 ELAC2 CDH2 WDR36 RPS21 NDUFA7 THOP1 PPIC ATP5MK RPP14 CYB5A NAA50 ATP1B3 MLXIP TSLIG3B SKP1 VAMP8 LHPP PGLS LYZ DDAH2 NUDT2 ASF1B SHMT1 HSPA9 MKI67 KRT2 RPP30 MSRB3 PSMA4 ENO2 EIF2S2 CIAPIN1 LMO7 GALK1 TNPO2 H3-7 OGA NUDT15 ANXA6 PAFAH1B1 ANP32E NXN LIG3 PSMD12 NUDCD2 GBE1 RPL35 UBAP2L PAPSS1 POLR2B PFDN1 NDUFB11 PSMD13 DIABLO TMEM230 PLOD2 PTRH2 MRPS12 NDUFA11 SDR39U1 REEP6 SYNE2 NMT1 CDV3 CD2AP NUP88 RAD50 TK1 DDX39B IMPDH2 TRIM33 PMPCB APOL2 PC VAPB MYOF EIF1 COPZ1 MAPK1 BCCIP CSNK2A2 SRSF2 RPL8 YWHAE FH MIX23 P4HA2 OVCA2 SPTBN1 LARP1 PDCD5 P3H3 CARD11 PSMD5 UMPS NOC2L PWP2 ASCC2 NDUFB6 GSTK1 NOP10 EIF4B UBR2 SMIM20 PRDX5 LYRM4 HDDC2 GSN RAB10 EIF4A3 UBE2C ATP5F1D UBE2M NDUFA10 SRP19 RAB18 QDPR ACYP1 TMCO1 MYCBP ARF5 PRPF8 APMAP TACO1 RFC1 COL12A1 GINS1 GCLM MRPL38 TASOR2 HDHD5 ALDH1B1 USP5 VDAC3 NCAPD2 EHD1 GLTP BCAS2 MRPL21 UCHL3 IMMT ESD STAT1 NDUFA2 PAFAH1B3 SRI CSE1L GFUS RBM28 TALDO1 IQGAP1 NUMA1 NRDC AKR1B10 MYH9 CTSB CBX1 PHPT1 ADAR LARS2 MRPL1 SSBP1 HSPA2 SIGMAR1 MYBBP1A CKAP4 NUP210 MRPS35 GSTM3 RNPEP IGSF8 CRK TIMM50 ADARB1 PTPN1 HSDL2 SRPK1 ACOT9 CLPP PARP1 NT5DC1 BAG2 B2M CTR9 PPP1R12A PSMB5 DCTN2 SHMT2 HMBS HMGB2 ADCK1 ENAH SNX6 PFN2 SSB LSM5 APOE HSPA5 ZC3HAV1 PXMP2 GRB2 MAP1S CACYBP FAM91A1 LIMA1 COTL1 GATD3 PRPF3 RPE TRIP13 WDFY1 WDR77 PIGS COPS6 RCC1 FLII S100A11 SF3B1 RPS4X UQCC1 IPO7 DUSP3 DPY30 UBE2Z S100A6 DLAT PTGES2 DIAPH1 RPL26 DPM1 SF3B6 NCBP2 PPFIA1 AP2B1 CALD1 ENO1 TOP1 H3C15 SART3 MRPL28 ADK PDS5A PSMD7 RNASEH2C NCKAP1 NUP188 SUPT6H G3BP1 MED1 ELP1 MRPL23 PSMC5 GRHPR TBCD TXNRD1 CARS1 U2AF2 PSMA7 DCK MGST3 DLGAP5 NAPA RAN XRCC1 RPL7L1 OSBP RPS5 CTNNB1 HIGD1A PDHA1 EDC4 TUBB8 ETFA UPP1 SPAG9 MMS19 RPL31 TXNL1 STAU1 RPRD1B DLG1 RBM25 PSMA6 RSU1 PIK3C2A ANXA1 ABHD11 SEC11A ATP5IF1 KPNA3 ARHGDIA FANCD2 ALDH18A1 NDUFB9 SUMF2 PLOD1 CCT8 VAPA USO1 DECR1 MRPL49 PDAP1 MAPK1IP1L CEP250 MAP4 PSMC2 PPID PDLIM1 TMEM11 PPIL3 NDUFB4 PSMD8 SRP14 SPC24 TFAM CD44 AIMP2 CAPZA2 ATL2 DDX5 PPM1G MYO1B SCCPDH MDH1 CEP164 ARL6IP5 AKR1A1 TLN1 COPS7A SLC16A3 CALU TUSC2 COX17 MACF1 TAF5 STIP1 MANF IARS2 ATP6V1E1 XPNPEP1 FBL ANP32B HSPA4 FHL1 SH3GL1 SEL1L LLGL1 SRRM2 RFC5 MRPL47 AIFM1 NIT2 COLGALT1 RPS9 SORD DYNLL2 SMARCC1 BASP1 MCRIP2 PGRMC1 EIF4G2 STOM ECE1 COPG2 PGK1 MRPL14 POLR2H MRPS7 YWHAH GPI LYPLA1 TSR1 RAB13 ZRANB3 RPL27 RNH1 PSME1 CCT3 UCHL1 RABL3 RFC2 DDRGK1 MYO1C NDUFB3 RRBP1 LMNB1 SURF4 PLPBP DDX51 SDC4 BZW1 NNMT ACAP2 PPP1CA EEF1D COPB2 TRIM28 RPS24 SDC1 MCM5 TPR TMEM263 CCT7 ILF2 PROCR DDX1 PGRMC2 EEA1 PCNP ANXA7 HSP90AB1 SDF2L1 NDUFA6 ESYT1 SLC2A1 BRI3BP PCM1 POP7 RPL23A SRP9 TMEM109 CLEC3B SLC3A2 DSG2 CAPN1 GMPPA TUBA1C SSR1 BCL2L1 TJP2 FDXR RRM2 RNF181 TAX1BP3 PGM3 PRPS2 MRPL48 PARP2 MRPS34 HSP90B1 MOGS BAG6 PSMD6 FUBP1 CTTN OSBPL8 MTHFD1L RUFY1 RIC8A RTF1 EIF4A2 XPO1 USP10 ANKRD26 DDX21 UTRN ARF4 BLVRA SRSF9 ABCF1 FHOD1 PRDX6 COQ7 C12orf57 UBA1 CCT5 PTRHD1 HDGF TPX2 GAA EIF2B4 UPF1 DHTKD1 NPEPPS NUDC CNDP2 HNRNPH3 PSMD9 ZNF185 CNOT12 RHOG TRMT112 DDOST NCBP1 GEMIN6 BCL2L13 DNAJB1 AGPS RRAS2 RPS12 ATP5PB DPP9 ELOC PRPSAP2 PPIF STRN4 HINT2 NDUFB10 MRPL18 ELOVL5 EXOSC5 SPR PSMD4 KNTC1 VASP MRPL13 VPS35 NDUFS7 NPM3 MCM2 RPL22 C9orf43 MAD2L1 LAMTOR2 YARS1 PSMA5 PACSIN2 PLIN3 ICAM1 FN1 DCUN1D1 ATXN2L SART1 RPS28 HIGD2A ATXN10 CSNK1A1 PIN1 TBCB PSMC6 RPS11 WDHD1 DCTPP1 ACTR2 AKAP12 CPPED1 SRM LAMTOR1 MYL9 STAG2 ACLY ENY2 UGP2 MACROH2A1 DHX9 RPL21 GLG1 EIF3M NDUFS1 EIF2S1 FANCI EEF2 PCK2 RTRAF DAB2 EIF3H GEMIN5 VDAC1 HSPA8 PTK7 CRTAP SRP54 OSBPL9 POR PRDX1 ELAVL1 DNM1L NQO2 EXOSC6 CBR3 SLC25A24 DCTN6 PRPF6 TMEM14C SKIC8 PGP ACO2 IFT81 RTTN GPX1 YWHAG SQSTM1 TNFAIP2 SOD2 NSFL1C CNBP KDM1A OXCT1 DBN1 MCTS1 FKBP11 BCAP31 SEC62 VCP CAP1 RSL1D1 XRCC5 UBE2V2 THBS1 TUBB4A HNRNPR PSAP TKT SERPINE1 YBX1 PELP1 NDUFB7 SPPL2A ARPC5L SAFB FIS1 SEPHS1 SEC24A FLNC MRPS23 CHMP4A SRSF7 SAE1 PPT1 RPL10A ATP5MF LACTB2 AK2 DDX18 MRPS14 LMAN2 GRSF1 THOC2 NAA20 RDH13 VIM AGRN ARL2BP ZW10 AP1S1 SLC25A1 PPP4C NUCLEOLIN PIN4 MRPL46 COX5B CLINT1 CENPV EIF4G1 STK24 TOMM34 DDX47 LMNB2 ANXA3 GTF2A2 KHSRP PXN SPART CIAO2B GNB1 AAK1 OTUB1 CHMP6 PSME2 ASPM CSDE1 HNRNPD CISD3 RPL9 RAB14 PPIL1 UHRF1 ADRM1 KPNA4 PPIH DDX42 GART UBE2I GAMT NAT10 RPS20 GLRX3 SF3B5 CDK5 ANXA5 CUTA CES2 CBX3 SUPT16H G6PD SYNCRIP ISCA1 CTNND1 RPL24 MAP1B H4C1 STAT3 METTL4 DRG1 PSMA2 NUDT21 ABCF3 DDX17 DPCD APOB NPM1 TCHH CHMP4B RPL36 RIC1 ANP32A ITGAM SGTA ABCG2 GMPPB MRPL19 CD55 NT5C2 CPSF6 TIGAR SDHD COL4A2 PRPS1 TRAPPC6B HGS VBP1 RPL32 SFN PGAM5 HACD3 ACTBL2 BCLAF1 NDUFS8 ISOC1 PRKAA1 PGM2 MYO9B SND1 DNM1 AP3D1 GNPDA1 HPRT1 ARPC1A PALLD ARL3 UNC45A XPO5 NPLOC4 RPLP1 CIZ1 NUP85 DNAJA2 TRMT61A CDCP1 AARS2 HEATR1 RPL5 SMC3 EIF3L TCOF1 MESD MRPS6 IRF3 CDC5L EMC6 ARHGAP17 NOL9 TCP1 LAMTOR4 TRMT6 SNX3 PFDN5 PLCB3 CEP131 TIMM9 MYDGF VTA1 HNRNPM DOCK5 CNP FAM162A BCS1L EIF3G DHX30 CCDC124 ACSL3 PFKP FLOT2 EIF3D BOLA2 HSD17B10 ETF1 NGDN EPHA2 SF3A1 DDX50 EIF3I GNL1 LAMP2 GANAB GPX4 GYS1 MAPRE1 CLIC3 PSMB7 PSMG3 FLNA RAB6A PPME1 HNRNPDL HNRNPK RAVER1 SUPT5H PSPH ITPA ACTB HINT1 GBF1 DNAJC7 VPS53 NIF3L1 PYM1 GNB2 UBA2 VASN THUMPD1 TOMM6 NUP43 SEC63 AARS1 EEF1A2 MED18 MYO1E NANS SNRPA1 RANBP2 NAA25 PDLIM5 CNN2 HNRNPA2B1 CDC37 COX7A2L CNOT9 MVP YWHAB AATF MRPS15 FAH MDK NAXE TEX10 POLE4 TP53RK SRRT ACSF2 CLIC4 TOMM22 CAPZA1 NDUFS6 ANXA10 NDUFB2 ACTN4 RCC2 RIF1 FKBP3 DRAP1 ARPC5 PUDP CAD SNRPA COXFA4 BLMH STMN2 EIF4A1 TOMM70 ETFB ACAA2 AASDHPPT LRP1 PSMD1 RPS13 LAGE3 HELLS MTAP SYAP1 ABCD3 DHRS7 MAK16 MAGOHB GOT1 DHX38 ADD1 CKAP2 DUT SUCLG1 ATP5MF-PTCD1 MDC1 PSIP1 STRBP S100A16 RPL19 TMEM256 RPL15 MRPL43 EMD GOLGA7 ISOC2 MRI1 UFL1 MACROD1 PRPSAP1 CTNNA1 TMEM126A ABRACL CTPS1 CKAP5 CPD CPOX MRPL10 CPSF3 LIMCH1 EXOC1 ERLIN2 ATP6V1G1 NDUFA13 LYPLA2 UQCRC2 WDR12 ATP5ME NDUFA3 MATR3 WARS1 SON RPS23 FARSB CRKL EXOSC1 VAT1 LRRFIP1 HIP1 PPP2R1A CYGB LAMA5 RHEB IMP3 TTC9C EIF4E CHCHD3 NAMPT OGFR ERO1A DARS2 RPN2 GNAI1 DNAJC8 MRPL20 PHGDH PFN1 RUVBL1 STOML2 NIPSNAP1 ARL8B TBL3 API5 SCRIB RAB2A SEC13 HSD17B4 PSMG2 ANXA11 GPD2 PLP2 ELOVL1 CAPG AK4 PPP1CB ATG7 WASHC5 NCAPD3 ARCN1 COPS7B MEST UBE2O GSR CEBPB RPL27A HNRNPH1 ACSS3 RAB5C RPS14 MGST1 LSM4 UACA THBD RFC4 ALYREF FSCN1 TUBB4B SLC25A13 PDLIM7 PMPCA PPP6C PTK2 XTBD1 RAB5B TOP2B VKORC1 RAB23 LGALS1 LSM2 LYPLAL1 MTHFD1 HNRNPU IPO4 TRIM25 SLC25A11 MPG SUCLA2 POLR2C TPRKB PDIA3 GOT2 BAX SUGP2 STMN1 PTMS RPL30 IFT25 DHX16 PRKAR1A CSTF3 WASHC4 SIN3A RPS15A HNRNPL FBLN2 PSMB6 CLNS1A C10orf67 UTP20 RRAS OGDH KPNA6 PTMA ALB SLIRP SYF2 POLD2 IQGAP2 ATP5F1A LRRC59 SF3A2 PRPF40A POLR1C MTFP1 FDX1 KRT18 TMED2 PRDX2 MAFF LRRC47 EPHX1 OPLAH GMPR2 TAGLN2 UGDH CHTOP SEC23A RPL13 PNP RPL18A CKB SCAMP2 GAPDH WDR3 PSMC1 COMT PRKAG1 SCYL2 TTN NUP205 UROD EXOSC10 SDCBP ERP44 TSPO HSD17B12 MAVS OLA1 RPL18 COPS3 P4HA1 NDUFA5 ARPC3 RBM3 CAND1 RAB3GAP2 EXOSC3 ELOB MSN UAP1 SFRP1 LANCL1 CPNE1 GNG12 ATP6V0D1 MBNL1 NHERF1 PPIA KATNAL2 COPS4 THEM6 PSMF1 AQR IGLL5 EIF2AK2 CORO1C BRD4 GMFB ROCK2 EWSR1 H1-3 IK EIF3B FN3KRP APEX1 PAK2 EIF3J CHAMP1 MAGOH NME3 AKR1B1 ADH5 SERBP1 ME2 TUFM POLE3 VPS25 MTHFD2 SEC24C FKBP15 RAE1 DDB1 RPS3 ARL1 MARCKSL1 VARS1 PSMB2 ACAD9 PLCG1 NUP155 DDX23 CHCHD2 NDUFS2 LTA4H EMC4 TXNDC17 H1-2 MRPL44 PPP1CC NUDT5 CRADD SUPT4H1 NOP56 SRP68 RHOT2 RPS7 GOLGA2 GOLPH3 TMED9 TNPO3 PDLIM2 PRMT1 UCHL5 GIGYF2 ALKBH5 SFPQ EIF3A NUCB1 XRN2 NTRK3 AKAP17A RRP12 ANXA4 EZR RARS1 RRP1B ARHGEF2 MTX2 LIN7C SNRPD1 NUDT1 MRPS16 GTPBP1 PEBP1 FERMT2 MDH2 NDUFS3 HNRNPAB CBR1 CSTB TRAPPC3 EPPK1 NQO1 ECH1 FUS MCAM FBXO6 H3C1 PSMD14 MCM7 IAH1 QNG1 RTCB SAFB2 DEK ACTG1 WBP11 MRPS28 FAM120A NUP107 ATP5F1C IARS1 DYNC1H1 SRSF3 NDUFA12 NAA15 WNK1 MPRIP RPL26L1 RIN1 SMARCA4 DHX15 SAR1A DDX54 ACTR3 TSN RPL23 NDUFA9 ATP1A1 RPL7A ADISSP PSME3 GNAI3 MRPL4 PRAF2 PYCR1 CSRP1 MSH2 ACADVL ATP6V1A DHPS NEK9 GLUD1 PEX11B DNPH1 PSMC4 PFDN2 RAB39A NUDT16L1 RBM39 PCMT1 DKK1 TES MLEC RPS4Y1 MTPN SNX24 ALDH16A1 RBP4 GTSE1 LRPPRC AP2M1 SNU13 ATP5PD TRIM23 PDHB ERH KRT10 NONO MELTF NTPCR EMC2 SMC2 CALR SACK1H RNF213 YWHAQ UQCRQ SDHA PLOD3 PRRC2C C5 HIBADH FUOM PGAM1 KCNK1 HAUS6 MRPL34 AHCY ABHD14B PRKDC EIF2B1 YKT6 P4HB COX5A BCAT1 PSMA1 GAR1 PALM2AKAP2 NT5C GTPBP4 TBCA POLR3A DYNLT1 PTPRF PDXK SNAP23 GLO1 CMPK1 ACP1 RPA3 CZIB EPB41L1 PHB2 PHF5A MFN1 TRAP1 RPS2 GDI2 NUBP2 PLEC ATXN2 CD59 MSH6 DCTN3 SELENOO KRT5 SFXN1 DSP FARSA PYGL DDX27 RTL5 RPS27L UGGT1 CRIP2 EMG1 AP3S1 BLVRB MRPL17 TARS1 DNAJA1 REEP5 S100A10 SFXN3 SUGT1 ERP29 DDX46 RPL4 DBI RPS19 BID DNAH1 LDHA CPNE7 ARFIP1 THOC6 NOC3L MRPS18C PPP5C PDCL3 DAD1 RPS6 HNRNPH2 PLS1 PNPT1 ALDH2 H1-0 CDC42 PEPD NUP214 CAPRIN1 TP53 AHNAK2 UBTF TTI1 SSR3 RTN4 GNAS IL18 TMED5 CD9 KARS1 C8orf82 SAMM50 DNAJC13 RPS27 RNASE4 TARS2 PCBD1 POFUT1 LDHB SLC7A5 MRPS26 RANBP1 RNASEH2A PITPNB MRPL11 ALDH7A1 CAVIN1 NAE1 CAND2 DOLPP1 H1-5 DAZAP1 SNRNP70 CCN1 PPA1 TPD52L2 CTCF MRPL37 GNPNAT1 FEN1 COPS8 ACBD3 NUP133 JPT1 TWF2 TSTD1 TMEM97 NDUFA8 RAB7A TRMT10B ZCCHC8 IRF2BPL SERPINB9 RPS15 RRM1 CNPY2 ATAD1 CFL1 DCXR GPC1 DPP3 CS C1QBP MTREX SLC35A4 NDRG1 LSM3 TOP2A LRRC9 CNOT1 RAI14 MACROH2A2 TYMS RPN1 GLIPR2 SNAPIN PCBP1 PGD EIF3E POFUT2 FKBP2 COA3 MRPL53 HSPB1 BUB3 DNAJC10 SNX1 NOP58 EFTUD2 UQCRC1 BTF3L4 RBM26 ACO1 KRT9 EIF4H TAGLN NENF PSMB3 ACAT2 PSMA3 UBE2N SEC31A GAPVD1 HNRNPA3 ARPC2 CROCC SMS NME1 AHNAK

Column: mcr-22-0635_supplementary_table_s3_suppst3.xlsx-X1B_raw_data-Gene_names
Caption: Proteomics MeT5A isogenics and MPM cell lines  Click here for additional data file
Genes (1922): COL1A1 DNM2 ZYX SF1 NAA50 SNAP29 TPD52L2 IK SAMM50 LSM2 ERO1A CAD EIF3A COPS2 NAP1L1 NDUFA2 PSMA6 HMGB2 GEMIN5 RRM1 SF3B5 DPYSL3 SLC39A7 MRPL58 S100A11 DYNLL1 LIMA1 FBL PCM1 MRPL19 INA PDIA6 TXNL1 TPP2 CTSB CAND2 PDLIM5 MCTS1 GSDMD MRPS6 EPPK1 GOT2 AFG2A ITGB4 RRM2 SEC61G DNAH5 IAH1 EIF3F TXN CAPNS1 TPR PYGL GANAB ISG15 UBR4 APOL2 GGCT SF3B2 TRAPPC3 NMT1 PTBP1 FIS1 GPI HDHD5 PPIB DEK EIF4A1 DHCR7 EXOSC3 TRIM28 PTGR1 TMEM126A PRKACA TMOD3 LIG1 SEC23A TSFM ATP5F1B PTPN1 UFC1 LMO7 TIMM8B PRPSAP2 GLS APEH PSMA2 OSTC GPX4 GATD3 TTI1 PSMD8 PRKDC CS SRSF9 PRPF38A IQGAP2 HCFC1 MT-ATP8 CYB5A SMARCC2 PSMD4 NUP214 PDPR SPCS3 PTRHD1 NAPA UQCRC1 TUBB4B HSD17B4 ANXA4 QNG1 DBN1 EIF3L MRPS27 ACTBL2 RPL30 FKBP4 ANXA1 FLNA SLTM CAPZA2 GBP7 SDCBP UQCC3 MCRIP2 MGST1 ATP5MK PSMF1 NUDCD2 MGST3 SRM RAB39A HSPB1 TAGLN2 MRPL38 MPG SUMF2 RPL5 PGP PSME1 UBA2 DDX47 AP1S1 GMPS TOR1AIP1 PIN4 PLPBP EIF3J XRCC6 TRAPPC5 ARF4 TOR1AIP2 TXNRD1 CNBP PLVAP PFDN2 FASN RBM25 CLIC3 ABCF1 CNPY3 RAB7A STOML2 RPL15 TAGLN3 RPL13 PPP1CC PHLDB1 MCAM TTN BCAP31 GRPEL1 RANBP2 RPS23 MRPL14 MAP4 PTGES2 DNAJC9 BAD TWF1 KHSRP XRCC5 TKT RAD23B CLTC BAX PDXP ARPC2 MDC1 CKAP4 HNRNPAB TOP1 SARNP RANBP1 PRDX2 PFN2 NOP16 XPOT DNAJB11 PSMA3 ASS1 PMPCA G3BP2 DLD HYOU1 FAM162A RAD50 GIGYF2 MAP1B KRT18 AKAP12 THBS1 BCCIP UMPS TUBB6 PHGDH EEF1B2 SRSF3 SYNCRIP ACTL6A PSMC3 PPM1G ARPC5 PRKCSH VPS35 FH GFPT1 DDB1 HIKESHI THNSL2 CTNNB1 RPL31 YWHAG TJP2 ARHGEF2 MRPL27 DNAJC19 ZNF326 ACSF2 PSMD1 ASCC1 GCLM SLC3A2 TIMM9 HSPA9 PFKP MRPL9 PEPD CDC42BPA TCP1 PPME1 ANXA7 SLC25A1 ATP5PO ATP5ME SRSF1 RAB3D ESYT1 NSF COX7A2L CCAR2 IER3IP1 PNPLA7 LAMTOR1 SBDS ABHD14B SDC4 RPL35 LONP1 AK3 SOD2 PARP1 VPS28 CDC42 HNRNPD RAB5C NUP93 INPPL1 HSD17B12 TRMT61A RRP1B GET3 TPRKB ARFGAP1 SCYL2 SEPHS1 COTL1 FTL PGAM1 TCERG1 FKBP5 SRP19 PGM2 CSDE1 EIF3E PRRC1 STOM PA2G4 SSBP1 CBFB NDUFA11 ADD1 CDCP1 DTYMK CAB39 EMD NCAPG LAMA5 DDX17 IMPDH2 ARL1 FLNC PDCD6IP NDUFB10 ERP44 ACTB MSH2 ANKFY1 DDX24 CKAP5 NPM3 DCTN2 PALM2AKAP2 CAPG VPS29 IDH3B PRMT5 MTPN MMP14 NUP210 C11orf98 MRTO4 MMUT APOB P4HB CLTA SMCHD1 MTA2 KIF11 ACAT2 DNAJC7 XRN1 NDUFAF3 BCL2L1 NUDT16L1 MMAB ACTR3 COA7 PFKL SMC4 EPRS1 FKBP10 RPL21 MRPL16 NUP188 LYRM4 UQCC1 EIF4G2 XPO7 HNRNPL PSMD3 TUSC2 MATR3 NUBP2 VAPB NUP88 SART3 VDAC1 HNRNPDL CCDC9 PPIA NUP98 MCM6 SUB1 AK2 DPM1 CMSS1 BUD31 CDK4 RNPEP GMPR2 PSMD11 THOP1 DDX39A PSMD12 DYNC1I2 ACYP1 GSS CKAP2 ELOB PARP6 AAMDC TIPRL COPS3 FBXO2 EEF1A2 TOMM40 ABCG2 RPS9 YKT6 KLC1 FCGR1A H2AC21 AP3B1 NEK9 G3BP1 MRPS5 RPS7 NONO NUDT1 SSR1 ATXN10 SF3B6 GART ATG3 MRPL28 NUP205 WDR82 RPL38 RNH1 UGDH SUPT5H ATXN2L DDX54 PSMB6 HSDL2 NOC3L MAD2L1 OGT PPP1CA AIMP1 RPL10 TSEN34 YARS1 PTGES3 AIFM1 RPS15 SDHA MRPL41 MKKS USP5 TIMM44 SYNE2 MCM7 MRPL10 SND1 ARAP1 KRT10 PURB COX20 CAVIN1 MRPL22 TASOR2 VAPA SNRPF PBDC1 SYMPK AARS1 DHPS DLST LIMS1 SNRPD3 OLA1 PLOD3 SLC25A5 PPP5C TRMT112 RPL3 ADRM1 GMFB PODXL CUTA EEF1D CPOX FANCD2 PPP1CB SUPT4H1 WDHD1 KPNB1 MRPL49 UBE2T PWP2 SERBP1 RFC1 PSMB3 MRPL20 HINT2 RPL12 NT5C2 HK1 RPL23A SERPINB1 INF2 DHX16 KPNA1 RACK1 RPL24 CHD4 ATP6V1E1 XPNPEP1 ATG7 CBR1 HNRNPH3 CLNS1A HSPA8 CISD2 EXOC4 ZC3H11A RACGAP1 DNAJC8 PTTG1IP XRCC1 ELAVL1 SUGT1 MRE11 NOP2 MYDGF ALDH7A1 MRPS16 POR COXFA4 PGRMC2 ABCE1 IARS2 GNAS ACLY NUCLEOLIN EPS8L2 YWHAH STX12 ELMOD2 EIF2S2 SEC61B HMBS QSOX2 PSMC4 ACTR2 TSN RPL18 XPO1 PRDX4 PSMA7 LGALS3 DDX3Y SUCLG1 PRPF19 SNRNP70 NIPSNAP2 CENPV VARS1 NSUN2 LPP TGFB1I1 ABHD10 DNAJA1 TP53BP1 ANXA5 HSD17B10 ACIN1 PPP1R13L SPTBN1 PVR PRDX1 TNS3 DDAH1 MYH10 GTPBP4 OGFR ALYREF HGS IGF2BP2 SF3B1 DDX50 EIF3B RPL18A NDUFS8 SAE1 POLR2E FKBP11 PYCR3 POLE4 MYOF MSH6 HSP90B1 TOMM22 H1-0 CPAP ATP5F1D DAD1 CARM1 MRPS34 CHERP PCBP2 PHB1 NIF3L1 FLOT2 ETF1 COPS7B WDR5 MRPL34 HSPA5 TXNDC5 TMSB10 MRPL21 PGD PRRC2C PFN1 TPD52 PYCR1 CAPN2 MIX23 GTPBP10 H1-5 DLG1 FLNB PCBP1 COX5B UBL4A RPN2 PSPC1 ACO2 DRAP1 PGK1 COPB2 SLC1A5 TARS1 YBX1 NXN LACTB2 HNRNPUL1 PBK LIMCH1 IGF2BP3 DLAT CSPG4 VTA1 CLIC4 ETFB MRPL48 NUTF2 LMNB2 ELOVL1 HEATR1 MLEC RBX1 SORD RPL23 IMP3 TBL2 UAP1 UPF1 DNM1L CRKL MCM3 RPL36 HNRNPR DYNC1H1 DDX1 PTGES REXO2 PFAS CIAPIN1 NQO2 EMC8 PSMB8 SHMT1 S100A10 SLC25A10 UBE2K CENPF USO1 EIF4A2 CNOT1 HUWE1 MELTF TOMM34 SUPT6H CIRBP FERRY3 DUT COPB1 PAFAH1B2 URB2 HSP90AA1 CCT3 MRPS14 FTH1 RRP12 TMEM43 PLS3 PGLS COX6B1 LAP3 AKR1B10 REEP5 SLC25A11 CPS1 UBE2V2 POFUT2 KPNA4 LAMP2 PEDS1 PTRH2 THBD POP1 EMG1 ABCD3 CRK PPAT COPS8 IGF2R ATP1A1 TCOF1 CAPN1 VDAC3 SCO1 SSR3 EIF3K PFDN6 SNRPA1 ACTG1 VKORC1 U2AF2 KIF5B LRRC59 PHB2 RPL9 ICAM1 SYNGR1 FNTA RPS29 IDE SNRNP200 STMN1 RRAS EFHD2 PSPH RPS21 CAPZA1 NME3 UBE4A ARL8A ADISSP COPG2 RDH11 TPM3 MPRIP TMTC3 CHMP6 SEC23IP ITPRIPL1 FLOT1 EMC1 GABARAPL2 TRIP13 S100A6 NOL3 RALB MTREX MTFP1 EXOSC2 CCT7 SPCS2 UBA6 ETFA PSMB4 RPS14 COQ7 SMS PSMB5 CALR RNF20 BRIX1 BAG2 ROCK2 HINT1 OSBPL8 PPIL1 TRIM23 CSRP1 GBE1 MARCKS CLUH HPRT1 NDUFB9 UBAP2 GTPBP1 TMEM65 SSR4 VKORC1L1 NDUFA7 COX5A MT-CO2 FN3KRP RPRD1B LAMC1 RDH13 CORO1C IPO7 C1QBP RELCH PTPRF BZW1 UROD COL4A2 DYNLL2 TOMM20 GATD1 FAM50A CHMP4A WDR43 NOSIP AP1B1 RSL1D1 CFL2 PSMB7 ANP32A NSFL1C CISD3 KMT2A SLIRP TBCA FAHD2A CAST EXOSC10 ATP5PB RPL8 NDUFS1 HIBADH ATP1B3 METTL1 PSMA5 CD109 GINS4 RPS2 LMNA RSU1 RO60 NAXE GAA PFDN1 FAU MRPL44 EIF2S1 EEA1 DAP3 DRG2 DDX21 CMPK1 PCBD1 TAF4 RBM39 C12orf57 FAHD1 DPP9 GTF2A2 EIF3M RPS19 DDX5 ATP5MF PPP1R7 EEF2 ADSS2 CAV1 LIG3 CCDC124 MYCBP TBCB HADHB SEC24C MYO1E NUDT21 GOT1 HSPE1 MYO1C ATP5MF-PTCD1 MACF1 PSMA4 HMGA1 APOBEC3G HADHA PSAP CPSF6 ITGA5 ARPC5L MAOA LGALS1 TMED9 PXDN UBXN1 SRP68 FHL2 PSMC1 TPX2 PDS5A ALDH18A1 RRAS2 CNN2 LASP1 UBA3 ACADVL NCBP1 ALDH2 UXT PLGRKT PSMG1 GPS1 NDUFA8 PKM RHOA OAT LIN7C LLGL1 MRPS35 BAG6 LDHA EIF2B5 TRAP1 BROX MRPS23 NME1 NASP SEC24B SNRPD2 DUSP23 TBCD EIF4E TMEM256 LAMP1 PDLIM7 LETM1 HMGB3 CKB PCNA CHORDC1 AHCY CCN1 HK2 RFTN1 SNX6 APMAP HSPH1 XPO5 SNRPB2 CHRAC1 TTC9C TAF15 AGPS PABPC4 LARP4 CFL1 PCK2 TMCO1 SEC31A TMED4 EPN3 MKI67 VAMP7 RNF114 GDI1 FHL1 ITGB6 KHDRBS1 RAB8B NDUFB6 BCAM GUK1 CLIC1 GAMT SAR1A MCM4 RPS4Y2 DNAJA3 TUBB SRRT DIMT1 MRPL4 ZW10 PRDX6 CTPS1 DHX30 TOP2A EZR HNRNPA0 PSIP1 DRG1 IPO9 RPL6 RAB3B MYO1B C8orf82 NOL11 TPT1 LARP1 U2SURP IPO5 AIMP2 RUVBL1 ITGB1 SCRIB GPC1 ZNRD2 LRRFIP1 MVP ARPC1B HDGF ACO1 AP3S1 GMPPB SNX24 ARHGDIA TSNAX TTC1 MTHFD1L RPL4 NXF1 TMEM230 NDUFA9 GDI2 CNOT9 NIP7 TIMM13 SNRPA PSMB2 RAVER1 SRP54 ETHE1 NDUFS3 PFKM CAPZB PRPF40A EDC4 POP7 MRPL53 STRAP G6PD SYNE1 TRAPPC6B EIF3D SFPQ CPNE1 MAT2A RNF214 CTSD GNL3 TARDBP CPSF3 ALDH1B1 DAZAP1 RPS8 HMMR UBE2M QDPR LSM5 ADAR NUDT5 PAICS APEX1 UQCRC2 RAB34 RPL27A CYB5R3 ARF5 HADH SEC24A CLEC3B NQO1 RRBP1 UQCRQ PSMG2 HIP1R ATIC LSM3 GRB2 PPP6C HLTF RPL29 POLR2G IFT27 ATP5F1A PSMD2 DHX9 PGRMC1 CCT5 PLOD2 ARPC3 PIN1 RHEB ANP32B ROMO1 MRPL43 ALB HDDC3 PXMP2 PSMC6 SCRN1 DST PSME3 H1-4 XTBD1 EIF5B PARG RAB24 NPC2 SEC62 TOP2B MDH2 PEA15 SPR PRPS1 TPM4 ELOC UQCR10 CHAMP1 RAI14 RIN1 SSRP1 HNRNPA2B1 COMT H1-10 RPS11 DDX42 PPP2R1A ILF2 NRBP1 AXL ILF3 FN1 SURF4 FERMT2 PSMG3 PRPF8 SF3A3 TXNDC12 ANXA6 HMGCL LDHB POGZ EIF3G MRPS12 SPAG9 RPS25 POFUT1 NPM1 NUDC DSTN FLT1 RPL7 RPS20 MCM2 PSMD6 COPS4 DDX23 DDX46 BIN3 PNN KIF15 SMIM20 XPO6 NPEPPS RAB1A RPA3 NDUFA3 HAGH NDUFA12 CANX PCMT1 PSMA1 ENY2 IARS1 ERH GSTM3 NANS CLTB SYPL1 ZDHHC7 ITGAM MAPRE1 CHMP5 RPL14 CCDC91 COIL FASTKD4 MTX1 OGA ITGAV MRPS24 CAND1 SSB CISD1 KTN1 INCENP GMPPA NCKAP1 PDLIM1 CPPED1 SMC1A DDOST CBX3 RAB13 SLC2A1 KRT1 GNPNAT1 TUFM CD44 RFC4 COPE TMEM109 TMEM70 MAT2B THOC2 FBLL1 APRT SDC1 FGF2 IMPA1 SLC25A6 SOD1 RALA NDUFA5 RPS24 DUSP3 BANF1 TRNT1 FARSA VAMP8 MTHFD1 THEM6 ACP1 TMEM11 UBE2C NDUFB1 GLTP POLR2H PDCD6 RPS3 SEC11A ZNF706 NDRG1 RALY EMC4 HP1BP3 EIF4B COPS6 ALDOA MYL6 LSM4 MEST SRP9 BCL2L13 PDAP1 NARS1 PHPT1 NNMT SNRPE DDX6 FARSB RUVBL2 DCTPP1 RAE1 VBP1 SERPINB6 OSBPL9 ABCF2 NAA25 YWHAQ PNPT1 TMEM263 RPS15A RPS3A CSTB PLOD1 MRPL13 SMC3 TRIM4 BASP1 ATP5PD PYGB CCT8 BSG SCCPDH ESD TXNDC17 DKC1 MRPS10 MRPL40 PEX11B DNAJB1 HNRNPA3 CNN3 USP10 PRPF3 VCP EIF2B1 ELAC2 ACTN4 RBIS PABPC1 IPO4 HNRNPU BICD2 UBE2O TFRC YWHAB BCAR1 MIF RAN BTF3 MPST UBL5 RAB5B EIF3I DPY30 KATNAL2 IDH1 TPM1 SMARCA4 DDX27 ABHD12 DECR1 SFRP1 GSN DDX3X SNRPC MYG1 LSM12 LAMTOR4 COMMD9 LAS1L YTHDF3 MRPS7 HSPA4 ENAH PPA1 ACOT7 NDUFA13 SERPINA7 IL18 DNPEP EPHA2 PCLAF CTSZ TAGLN TALDO1 STT3A EIF4A3 RPS13 RIF1 OGDH POLR2C GSTP1 RPL19 DPYSL2 TCHH NIT2 NAA15 DBI VCL MTHFS RPL35A MSN RPLP2 PDIA4 ANXA10 RTN3 CTNND1 SLC16A3 WDR1 PAXX ACOT9 RPL32 MRPS28 TRA2B NIPSNAP3A TIGAR CAP1 UBAP2L CALD1 CCT4 ALDH1A3 PARVA MRPS11 DKK1 DDAH2 PSMD7 RPA1 MRPS2 CDK5 PAFAH1B1 MT-ATP6 APOO SRSF2 CNPY2 ALCAM EMC2 CBX1 DBNL UGP2 RAB8A CTNNA1 GSTO1 EDF1 TMED2 GPX1 SERPINH1 BLMH EXOC6B CYGB FKBP15 COX4I1 MARCKSL1 PELP1 PTPN12 DARS1 EIF6 MRPL3 HIGD1A MOGS GGT5 NPLOC4 TNPO3 EXOSC9 PPP2R5D FUBP1 TMED10 UGGT1 PDCD2L TUBB4A EIF4G1 STMN2 COLGALT1 PSME2 H1-3 PSMC2 MAP7D1 OSTF1 SEC13 SRA1 PCID2 FAH SRP14 PPID FKBP3 FBLN2 ATP6V1G1 DLGAP5 DDX18 HACD3 WDR77 NDUFB4 CEP250 RFC2 LAMTOR2 COX6C EXOSC6 FEN1 PAWR LARS1 LRRC47 PHF5A TYMS BZW2 REEP6 APOE B2M PPP1R12A BCLAF1 DCUN1D1 COPA EXOSC5 PLCG1 AP2A1 NUMA1 UACA CAPRIN1 ACSL3 TGM2 RPL26L1 PRKAR2A ASNS PSMD13 TEX10 SAFB MANF PSMD9 CYRIB BLVRB PRKRA SDHB MECP2 SH3BGRL3 JPT1 TPI1 DNAH1 AKR1A1 MRPL32 ITPR3 RPL28 CCT6A PAN3 TNPO1 GYS1 PAPSS2 DNAJA2 FHOD1 TBL3 MLC1 FAF2 VPS25 EPHX1 NDUFS7 PRDX3 UBE2I IRF3 HDLBP LMNB1 PRMT1 MED1 RAB3GAP1 CD59 MCM5 PRKAR1A TP53RK SART1 SLC25A13 GLO1 PSMD14 EML4 CASP3 RBM8A PPIF NIT1 RPL27 AHNAK LRPPRC ANLN VASP MRPL11 OCIAD1 MAP2K1 RHOG HSPD1 PDCD5 CROCC AHNAK2 RPL11 DCTD NAGK ITPA ITGA3 ITGA11 ECHS1 STUB1 SRP72 RPL7L1 FANCI MRPL15 PDS5B CRIP2 RTN4 USP14 THRAP3 SHMT2 RPRD2 EWSR1 CDC37 NEDD4 PGAM5 COPZ1 COL12A1 KDM1A MRPS18A KRT2 DDX39B ENO1 SKIC8 EMC6 PTK7 RPN1 TIMM50 PICALM RPL7A SRI SEC63 TIMCC MRPL2 TUBB3 MDH1 DARS2 PDLIM2 CHMP4B RPS4X BCAT2 LYRM7 ZBTB7C VAT1 DIABLO SLC25A3 SUPT16H NIBAN2 IMMT CRYZ FLYWCH2 MACROH2A1 DCXR BRK1 MESD CDC5L ARF6 RPS28 TK1 STIP1 TFAM KARS1 GLOD4 RDX CYCS PNP FSCN1 XRN2 PFDN5 SLC25A24 PTMS CACYBP ARL8B VDAC2 MBOAT7 NTPCR EXOSC1 PLP2 HSP90AB1 SRRM2 BPNT1 SFXN1 RPL10A NDUFS6 MAFF PCNP SNU13 ACTN1 FTSJ3 NELFB MAP2K2 RANGAP1 BUB3 NUP155 SRSF6 RAB14 TAX1BP3 HNRNPM ZC3H14 NAT10 TMEM33 RPS6 MYH14 KRT8 RTRAF GSTK1 PLEC FUS ANP32E PDXK GNB1 MAPK1 MRPL46 MRPL17 MBD3 NHERF1 GRHPR PDIA3 NGDN COPG1 IQGAP1 KPNA2 AP2M1 MTHFD2 YWHAE LYPLA1 ARCN1 RBP4 TMX1 PPIH IDH2 CTSA RBM3 ATP5MG MYADM PEBP1 MDK AP1G1 RAB21 RRP9 ALDH16A1 ZRANB3 CIMIP2C EIF3H SCP2 GRWD1 KRT9 TUBGCP2 MYH9 IPO11 DSG2 PRPS2 PSMB1 HIPK4 CYC1 WASHC5 UQCRB SGTA PRAF2 RCC1 WNK1 NR2C2AP RTCB RPS5 SQSTM1 TWF2 NDUFA6 CCT2 NCAPD2 PTK2 RPP30 PARK7 PYCR2 AHCTF1 TLN1 DCUN1D5 NUBPL SF3A1 RPS27L DERA NDUFV2 EXOSC4 SAP18 SF3B3 PABPN1 L2HGDH ELP1 SEC22B EXOSC8 CTNNBL1 ACAT1 WARS1 DPP3 SRSF7 NOP58 RPS27 NOP56 RPP14 AK1 DNPH1 RPS12 AASDHPPT H3-7 SLC35A4 CGGBP1 AP3D1 SERPINE1 PITPNB COL6A1 DIAPH1 VIM ATP5F1C ELMOD1 MTAP MAP1S PITRM1 LYPLAL1 GAPDH RAB10 TMED5 GALK1 NDUFB3 EGFR NIPSNAP1 PDHB SON DNAAF5 UBA1 CD9 AHSA1 PSAT1 GTF2I POLR2B PLIN3 TXLNA PPIE SNX12 EFTUD2 HTRA1 HM13 BID IVD AK4 LRP1 SMC2 LMAN1 PUF60 DYNLT1 P4HA1 ANKHD1 CNP ACOT13 H1-2 MYBBP1A ADH5 TACO1 CDKN2A UFD1 ACADM YWHAZ TNFAIP2 GFM1 SPTAN1 KRT7 MYO1D TMPO PAFAH1B3 CMC1 OXA1L MRPL18 CBX5 GTF2F2 CARS1 CPSF1 PSMC5 CDK2 GCN1 STAU1 SCAMP2 RAB18 NUP153 CZIB SUCLG2 AKR1B1 HNRNPF RAB35 USP39 HSPBP1 S100A16 PDHA1 THUMPD1 C19orf53 GNG12 NAMPT SERPINB9 TSPAN10 AIP RBM12 ALDOC GLRX3 RFC5 OPA1 GUCY2F CHTOP PDCD10 PDCL3 FLII RARS1 KGD4 EIF4H DNAJC13 SRPRB TPGS1 PMPCB ANXA3 MMS22L LMAN2 TUBB8 ERP29 UCHL1 AKR7A2 RCC2 PRPF6 ECH1 DCBLD2 ADSL RPL22 NTMT1 DPCD CD2AP AP2B1 H4C1 EEF1G HDGFL2 DCTN3 SFN LEMD2 HNRNPK PTMA RPS18 TES ACAA2 MROH1 CTTN OTUB1 SNRPD1 BLVRA RPL34 CHCHD3 RBM14 PRDX5 RPLP1 ADK CBR3 MRPL23 DDX10 DHX15 PABPC3 IDH3A GSR HNRNPC FKBP2 MRI1 HMOX2 SNX3 ERGIC1 ARL3 POLD1 CSE1L
